Gene lists read by software from the paper's tables and supplementary files (Rummagene). Names were converted to human gene symbols, whatever the organism studied; row order is not kept.

Genes (8): F2, F3, F7, F8, F10, F9, ATP5PF, F5
Column: ECE3-11-1199.nxml--Treatment

Paper: PMC7863670
